Paper: PMC4729952
Source: Rummagene, which extracts columns of genes from supplementary tables. Genes are given as human symbols even where the study used another organism, and not in the table's order.

Column: fcell-03-00083.nxml--Mutant_gene
Caption: in genes coding for peroxisomal enzymes involved in each of these metabolic pathways. Table **1**  The single peroxisomal enzyme deficiencies and their underlying enzyme and gene defectsABCD1ACOX1HSD17B4SCP2AMACRABCD3GNPATAGPSFAR1PEX5PHYHBAATAGXTCAT
Genes (14): ABCD1, ABCD3, ACOX1, AGPS, AGXT, AMACR, BAAT, CAT, FAR1, GNPAT, HSD17B4, PEX5, PHYH, SCP2
